Paper: PMC13596827
Gene lists read by software from the paper's tables and supplementary files (Rummagene). Names were converted to human gene symbols, whatever the organism studied; row order is not kept.

Column: pone.0358043.s002.xlsx-Gene_Definitions-gene_symbol
Genes (117): LDHA, FCGR3A, MARCO, LAG3, CD8A, SPP1, MKI67, ACKR1, SNAI2, PDCD1, PDGFRB, GNLY, KRT18, UPK2, PRF1, CPA3, ITGA5, EGLN3, CD79B, FAP, TPSB2, CXCL13, LOX, CD79A, SELL, ZEB1, COL1A1, GATA3, ENG, POSTN, LYZ, STMN1, C1QC, C1QB, ZEB2, CCR7, ACTA2, PECAM1, GZMB, LTB, EMCN, KIT, PDCD1LG2, MMP9, MSR1, MS4A2, KRT19, EPCAM, VCAM1, TOP2A, VEGFA, ESAM, SNAI1, CD3E, UPK3A, VWF, CTLA4, TIGIT, MMP2, CXCL12, CCL19, LUM, SLC2A1, SERPINE1, MS4A1, IFNG, CD8B, TPSAB1, RGS5, CA9, CXCL9, CXCL10, GZMA, ANGPT2, CXCL8, FN1, RAMP2, C1QA, CD19, NDRG1, DCN, IDO1, IL1B, HAVCR2, TGFB1, ADM, VIM, MRC1, CD163, UBE2C, KRT14, BANK1, UPK1A, KRT17, IL6, PCNA, PDK1, HDC, BNIP3, KDR, CD68, COL1A2, KRT5, CD274, CD3D, ENO1, FLT1, TAGLN, PLVAP, IL7R, KRT8, LTA, COL3A1, APOE, NKG7, TGFBI, FOXA1
